Gene lists read by software from the paper's tables and supplementary files (Rummagene). Names were converted to human gene symbols, whatever the organism studied; row order is not kept.

Genes (5): CCDC33 CYP11A1 HSD3B1 HSD3B2 SLCO4C1
Column: v1.xml-Table_1-Gene_symbol

Paper: PMC3518306
